Paper: PMC8574114
Gene lists read by software from the paper's tables and supplementary files (Rummagene). Names were converted to human gene symbols, whatever the organism studied; row order is not kept.

Column: CEJI-46-45382.nxml--8-color_panel
Caption: study group. Expression profile assessed as nMFI values according BCP-ALL subtypes is shown in **Table 4**  Expression of district markers on blast cells from BCP-ALL cases expressed as nMFI values in specific BCP-ALL subtypesnMFICommon ALLCD9CD20CD22CD45CD58CD66cCD86CD123Pre-B-ALL
Genes (14): ANPEP CD22 CD24 CD33 CD34 CD38 CD58 CD81 CD9 CEACAM6 CR2 IL3RA MME PTPRC

Column: CEJI-46-45382.nxml--Unnamed_7
Genes (15): ANPEP CD22 CD24 CD33 CD34 CD38 CD81 CD86 CD9 CEACAM6 IL3RA MME NRP1 NT5E PTPRC

Column: CEJI-46-45382.nxml--Marker
Genes (7): CD22 CD58 CD86 CD9 CEACAM6 IL3RA PTPRC
